Paper: PMC7398969
Gene lists read by software from the paper's tables and supplementary files (Rummagene). Names were converted to human gene symbols, whatever the organism studied; row order is not kept.

Column: main.nxml--Genes
Caption: cases (80%). Pathological characteristics were described for each ethnic group (Table 5) and gene (**Table 6**)  Pathological characteristics of susceptible genes according to class 4 and 5 pathogenic variantsBRCA1BRCA2TP53PTENCDH1STK11ATMCHEK2PALB2RAD51CBARD1PMS2MSH2MSH6BRIP1NBNPTCH1MUTYHCDKN2A′
Genes (19): PTCH1 PALB2 PMS2 CDKN2A ATM BRCA2 CDH1 BRIP1 BRCA1 NBN MSH2 TP53 STK11 PTEN CHEK2 MUTYH RAD51C BARD1 MSH6
